Paper: PMC7056850
Source: Rummagene, which extracts columns of genes from supplementary tables. Genes are given as human symbols even where the study used another organism, and not in the table's order.

Column: main.nxml--Gene; mmc3.docx-0-Gene
Caption: HAAO homozygous variant ranked first, consistent with the reported genetic cause in this family (**Table 1**)  Top ten variants for family B following autosomal recessive inheritance model filtering (Samplef – AR)HAAOCNOT2SLC52A2MAPK15CLTBSMYD5GAD1DAB2IPPSME4WNT10A
Genes (10): CLTB, CNOT2, DAB2IP, GAD1, HAAO, MAPK15, PSME4, SLC52A2, SMYD5, WNT10A
